Gene lists read by software from the paper's tables and supplementary files (Rummagene). Names were converted to human gene symbols, whatever the organism studied; row order is not kept.

Genes (5): IL17A, PTGS2, IDO1, IL6, CD274
Column: fimmu-16-1489254.nxml-Table_1-Gene

Paper: PMC11798947
